Paper: PMC8980049 (part 2 of 3)
Gene lists read by software from the paper's tables and supplementary files (Rummagene). Names were converted to human gene symbols, whatever the organism studied; row order is not kept.

Column: 41467_2022_29400_MOESM5_ESM.xlsx-SE-GeneID; 41467_2022_29400_MOESM5_ESM.xlsx-SE-geneSymbol
Caption: | ≥ 10%, false discovery rate (FDR) < 0.05, and splice junction read coverage ≥**2**  Supplementary Data 2
Genes (1897): CBARP KREMEN2 TANK TMEM267 THAP8 PRKAA1 PIGG ARVCF RFC5 RANBP3 WAC NUDT22 IGFLR1 PLGRKT TCF25 CHTOP DLG1 LRRC42 TCF3 IFT140 GPATCH2L RNF10 ACTR3B ANKRD49 URI1 DTNB CTTNBP2 PLEC TICRR RIC8B NEK3 KLHDC4 ARL13B MISO1 SMAP1 ZFAND6 RNPC3 MTERF2 HNMT PDLIM2 CEP85 SLC38A1 RMDN1 METTL1 GSTO2 CROCC BBS7 SPACA6 GRAMD4 ERCC1 SLC35B1 SETDB2 ANKLE2 ZNF264 UAP1 TCF7L2 PHF19 PLEKHN1 LTN1 GOLGA1 FAM234B DDX11 ZNG1B C4orf33 NOL8 MAPK8 COX5A ZNF185 HNF1B TXNRD2 SLC33A2 CENPE HROB ZNF644 B3GALNT2 DIXDC1 TBX2 MPP3 CSGALNACT1 GPCPD1 EAPP ZNF532 DAB2IP NUMB CEP63 CDKL1 ARHGAP32 MTDH IMPA1 BIRC6 PCBP2 PAPLN POLD4 GIPR DENND6B NOL4L CENPU BRD9 MAST1 ACAT1 SPG11 NAA60 ALG9 HCN3 PAFAH2 LMTK1 ZBTB38 CDK5RAP2 WDR25 NFX1 SCNN1D PGS1 NPL GALE KIF23 TYMP YEATS2 RAB34 PWWP3A SBF1 NBN ENTR1 TASOR2 HMGCL KANTR TBCE NMD3 TANC1 HEATR5B LPP CPEB3 ADGRG1 RRM2 ZFAND4 ADAMTS10 EPS15L1 SAMD11 MTMR2 KMT5B NCOA6 NAAA DAP3 CEACAM19 PLCB2 SEMA3F TUBB6 NEMP1 DNAJC12 SLC9A5 PHYKPL COL18A1 FBXO46 TLK2 SNRPA ALG11 FANCD2 SCMH1 CEP95 MARF1 PAK4 PXYLP1 GFUS RFX2 CLCN2 CALM2 PHLDB2 MAMLD1 MROH6 TMEM126B MARK2 NCOA7 GLE1 PIGB MDC1 ZC3H13 MICA SLC26A6 KIF17 MTUS1 ASB1 FIP1L1 NSRP1 CSNK1G3 GAD1 TSEN15 ASCC2 NR4A1 DROSHA FCGRT CAVIN3 ADGRB2 ABCB10 SLU7 S100A13 FBXO28 RABEPK IQSEC2 SKA2 GSTZ1 MYO5C CDYL2 TIMM8B ANKRD17 DENND5B ZNF862 ASAP1 PPP1R35 ACAD8 HNRNPDL ZNF37A DLGAP5 AMPD2 KREMEN1 RLF ZNF607 MCRIP2 COPS7A ITGB1BP1 SNRPB PAPPA PYM1 MORF4L2 GLG1 CRISPLD2 PRRC2B USP35 STEAP3 PPP1R12B NISCH RPTOR RBM39 PARG IPO11 CADM1 TBC1D25 GOLGA2 MKI67 NSMCE2 IL15 ZNF875 SYNGAP1 SHARPIN NRG4 FMR1 USPL1 POLR1B DPH7 KRABD4 ARFGAP2 C1orf216 PACSIN2 STAG2 RAP2C SDF2 SLC37A1 RPS6KB1 RRBP1 LCLAT1 ANAPC13 TOR3A WNK1 MIS18BP1 LCOR SF1 CAPRIN2 PEX6 FAM24B FAM193A RNF38 TMTC2 ARMC10 NINL SLC25A45 GNPAT PRDM15 DHX57 DCUN1D4 ACACA NUDT7 RHBDD2 LRRC27 BAIAP2 SFXN2 SLC47A1 ZNF35 PGAP2 EXOSC1 PIP5KL1 PLD3 DIP2A C22orf39 PABPC1L STIL RELL2 PIMREG SLMAP ZC3H18 C5orf22 FAM219B PKN2 TMEM134 CEP350 MCPH1 ACAD10 ANKS6 KMT2E SNX21 SLC35D4 TRAF6 ZSCAN25 SLC30A6 NSL1 SLC75A1 FASTKD1 SLC7A6 ZNF26 MBD5 KLHDC10 TMEM39A ICE2 ZC3H14 OSBPL8 HYCC1 ARPC4-TTLL3 FZD3 MICOS10 TSN CHM SLC71A2 RAD54B CBLL1 MED17 RIMOC1 AOPEP GLI2 USP28 PRMT9 SPATA17 NPIPA5 PASK RALGPS1 PRPF38B PLP2 EXOC3L4 SDHAF2 F3 CDCA3 RABL2B ATRX COP1 LCAT TIMM23B BANP CEP57L1 CDK5RAP1 PLPP1 ZSWIM7 NECAP1 HARS2 ACADSB PPARA DEF8 SEC14L4 C1S TM2D1 MTRR ZDHHC7 MYO5A CAPN7 CDC16 DNMT3B SZT2 SLC33A1 SCRIB ATG12 PTPA RBM10 FBXO4 FN1 TBL1X ATAD2B FOXN1 CARHSP1 CCDC24 SFI1 SYCP2 CHAF1A DONSON WDR89 ZNF664 AURKA PBDC1 PTK2B WDSUB1 USP3 FANCL COL4A4 SUPT3H DDIAS TINCR CELSR3 GRB7 NLRX1 AGL RBM47 TACC2 RPS15A PBXIP1 KCTD1 TELO2 HAUS6 M1AP PIN1 SAXO6 INTS8 GATAD2A CYP3A5 NEURL1B PORCN CHMP3 EXOC7 GSTA4 ASIC1 ZHX3 CACNA1H ARHGEF4 ZNF888 ATG10 SMARCAL1 ARHGEF40 RABGAP1L PCM1 PATZ1 ENGASE TIRAP CPNE7 SENP5 RPGR MTCL1 RPS3 SERPINB6 SMIM7 VDR RAP1GDS1 ATG4A SORBS1 PRC1 GOSR1 XPNPEP1 HYAL3 PCGF6 SLC66A3 BRD1 ZCCHC8 ANKRD36 BLVRB BMPR1A PGBD1 DNA2 SUZ12 ANKHD1-EIF4EBP3 TMEM44 ZNF639 NSUN4 CC2D1A ZNF79 PTTG1IP CBX2 MFF MIOS ZNF514 SMG7 RNF14 NABP1 CPM DIP2C SLC38A12 BTN3A2 SEC24B PTPN21 KIF18A SIRT6 MTF2 TMEM116 POC5 RNH1 MVB12A PIGA ZNF76 DNAJC19 CHID1 FAM20C AHDC1 HAGHL PARP8 C1orf159 POC1B ALPK1 TMEM141 AKT3 SLC35B3 IFT22 GATA2 RABL2A RPSA GREB1L MANEA SPIDR FNBP1 GSTP1 COX4I1 RNF182 TINAGL1 KIF14 INPP4A ENOPH1 CLSTN1 LLGL2 TYMS INTS9 JMJD8 SKA3 SLC7A11 LPGAT1 ZMYM5 DERL2 RBM5 STRN3 CCDC18 HNRNPD TSNARE1 TPCN2 HMGN3 METTL14 RNF207 KMT2D MDH2 ZNF326 STK16 NARS2 ASXL1 GPSM2 CELF1 NDC1 BLTP1 CASK CNTRL CLTA RBM15 SLC25A17 TBX3 PAM TPST2 TPCN1 RPUSD3 CACNA2D3 PNISR LRRC49 ATG2A SH3GLB2 NCOA3 RANGAP1 GOLGA3 CCHCR1 FLVCR2 NUCB2 BLOC1S6 ARHGEF28 ATAD5 PEAR1 CAMK2G C21orf58 ICOSLG MTRF1 GGCT CCDC61 VPS26C SENP1 LIMS2 RPL28 EIF4B NLRC5 TUFT1 NOP56 PLA2G6 WDFY3 GNPDA2 GOLT1B TMEM53 MIPOL1 SEC22C ENDOV ADARB1 RSRC2 AGPAT3 DZIP1 VLDLR HSF4 SLC38A6 APPL2 POLQ C4BPB ZC3H11A ZNF266 OGG1 MNMIP1 ABHD6 ACOT8 GPHRB CENPX CUTC COPS2 MAP4 ATG13 ATP5MC1 TBL2 EXD3 DHX30 CDADC1 LPIN3 NPRL3 ANGEL2 CLINT1 TRAPPC13 MAPK15 ADNP KIF13A PALLD SPATA13 EEF1A2 ZNF420 NBPF8 SUPT20H PRR13 IRF9 PRRG1 EDN2 SRBD1 DDHD1 NSD2 UBAP2 FKBP7 MDH1 NUDT2 TMCO4 QTMAN ARL5B EML6 BAG6 TMCC1 ADGRD1 TNK2 NXNL2 GLYCTK ZNF708 UBE2D1 KNL1 ACOX3 RAP1A CSNK2A1 PXN ZBTB7B RAB30 GATD1 BCL2L1 PIGQ HMBOX1 SORBS2 RIMKLB NT5C2 NLRP1 PTPN4 KLHL13 MGLL EPB41 TM4SF4 SREK1IP1 SMAD6 DICER1 XRRA1 CMC2 NRSN2 EIF5A MYO9A FANCI EXO1 SORCS2 GSE1 RNF13 PDE9A NRM PIGN EPN1 RCC1 COA1 CCDC88C NAPA GSTT1 ARMC8 YEATS4 CSAG1 GK METTL23 MAMDC4 UBA3 TANGO2 NOXA1 IL1RAP PPARD GDA ZYG11A GTF3C2 MEGF6 CCDC92 DPP8 SLC22A5 OXR1 C1RL ST3GAL3 PMM2 AUP1 DMD ZNF616 NBEAL2 ABCD4 PLSCR3 SLC16A14 ZDHHC16 SAP30BP KIFC3 TPD52L1 SLC17A5 FBXO38 PSME3IP1 DBF4B DDX39A PLSCR1 SLC25A40 FGFR1OP2 MAP4K4 CCDC25 P3H3 RDH13 ENTPD4 TKFC CCNH CHKB RAD54L2 STAU1 ANKS3 ZNF544 MBTD1 ZBTB25 DAGLA IQCE PRDM2 TRNAU1AP MZF1 TBC1D10A ZMYM4 TXNDC11 CD47 ZNF397 XRCC2 ZNF263 GALNT7 PKM WRN THOC1 SLC50A1 PPP6C KATNIP PPFIA1 ZC3H7A DUS2 FANCA METTL8 ATP5PF ARIH2 PBX4 ZDHHC20 MSLN ZNF100 KTN1 KIAA0753 SLC16A6 PRPF40B TRAPPC2 CTBP2 AR CARD19 RYR2 TMX3 PHC3 EXTL2 EXOG SCO2 CYBC1 OGFOD3 MYCBP2 FGFR3 TBC1D4 ARSL CEP70 INF2 LYRM7 ABCC3 KIF1B MRPS18B SMIM14 PPARG LIN7C ZNF394 ATM JMJD4 INVS MYO18A COL4A5 SANBR NDUFAF6 TLE4 ACADM EML1 SPEN HCFC2 PHF14 VMA12 INO80E TPP2 PTPRU DPP7 RNF181 TBC1D5 PLXNB1 DBR1 NME1 MAFK HELZ INPP5B GAA DPY19L4 GALNT11 RASSF1 KLHL5 MDP1 OCEL1 DENND3 PIGV MEIS2 PAX6 PIBF1 PCNX2 BACH1 SIGIRR ZDHHC11 PPEF1 TEAD3 TMC6 CC2D2A SRSF11 LUZP2 ECT2 WDR62 RAB11FIP5 SLC7A2 XPO5 ARHGEF18 ERCC6 MRPL48 RESF1 MKS1 ZNF780A DLG3 CDKAL1 ATP6V1C2 GULP1 NOTCH3 TMEM255B SLC39A13 NFATC3 IVNS1ABP OFD1 SLC66A1 MCM8 STAG1 RHOT1 CYB561D1 RHNO1 TMEM87B PTK2 TUSC3 CNPY3 GGT1 CAAP1 TOR2A CERT1 ZNF566 ANKRD12 PLEKHA6 GPR176 SLC39A11 TMEM260 OSGEPL1 UCKL1 SUMF2 CCNL2 ASS1 PDZD7 CLTCL1 AFF4 S100A16 GPR173 MAP3K20 SPG7 ST3GAL2 ODF2L CUL7 CENPP PRUNE1 POLE2 CDH24 SUN1 LRRK1 TBC1D31 C9orf85 EXOC1 ALG13 SLC12A2 NUDCD1 UBL7 PITPNM2 PLXND1 EPHX2 SUCO MMS22L PPIL6 ZNF197 FBLN7 PTPRE ZNF559-ZNF177 TARBP2 ZNF621 SCYL3 DYNC2I1 SETMAR ZNF696 NT5E WDHD1 SOS2 RAB1A CASP8 SPTAN1 CHLSN AXIN1 WRAP73 OARD1 LRRC31 UBE2B STRIP1 RAB5IF FAM185A IRF3 TMEM219 CIAO3 NR2C2 CRYZ ARHGAP29 GYG2 MRNIP RBM28 RPS6KC1 ZNF107 GKAP1 ABCC5 TAF1A ZNF573 SMC6 MAP7 TARS2 RAD17 PTER CIB1 CCDC57 YIPF2 TOMM34 ARMCX5-GPRASP2 TRMT13 MUTYH C1QTNF3 ACIN1 MLLT10 KHDRBS3 CENPN DNAJC10 FBXL4 PYGO1 TBL1XR1 PCNX1 BICDL1 FHIP1A IFT122 SINHCAF SUV39H2 VRK3 CLSPN ZNF283 FERRY3 MAP2K4 HEATR6 PLEKHG2 MRPL30 PYROXD1 SIVA1 DENND4A NUB1 DEMA1 RFESD KYAT1 CENPS-CORT SUN2 P2RX4 PCNX4 AMMECR1L DCAF1 TM9SF3 BPHL TRMU TRMT2B MELK TAB3 COL5A3 HOOK3 RNF125 CHEK1 LARP4 SP100 METTL21A SAC3D1 RNPEP DCAKD AKR1C2 ARHGAP33 FER ATP11A PDE10A REPS1 VPS33B RASA2 CHD6 PIKFYVE MAP2K3 RUFY1 SMARCA4 TTF2 TPD52L2 TMEM18 USP33 PRR3 ARHGEF10L VPS8 BMAL2 CHCHD7 SPPL2B VTA1 NICN1 HDAC10 TBC1D19 PRDX5 FAM13B FBXL12 MRI1 LUC7L3 DAG1 AKR1C4 MTMR3 ZNF146 FANCM ANXA11 CDC45 TCTN2 CNBP ABI1 MOGS FNIP2 UGGT2 VKORC1 DSN1 BRWD3 CDK10 SHPRH KATNAL1 CARS1 LRTOMT USP42 SIKE1 CCP110 ZBTB14 PRRC2C DGKQ GDAP2 ARRB2 CPNE3 MBIP EFNA5 METTL25B PACSIN3 TRPM2 BID WASHC2C UBE2Q2 ELF4 ZFP64 MCM3 CCDC112 NTAN1 CALML4 ZNF584 HIGD1A ALG8 FAM76B PRKD3 BPTF TUBG2 EFEMP1 TDRD3 XPO4 CYP2R1 CCDC125 CNNM3 METTL22 FERMT1 IKBIP ELAPOR2 GTF2A2 MTERF4 TNFAIP2 DEGS1 FOXM1 TMOD2 GRAMD2B APBB2 PTPRS DARS2 RNF170 PRIMPOL ASIC3 FASTKD4 PRP4K SRGAP1 YPEL3 D2HGDH SPIN1 OSBPL3 ZSCAN32 TMEM126A THUMPD2 TOP6BL PDE4D NCOR1 ZNF320 MROH1 SLC25A29 PXMP2 PPP1R12A ARHGEF1 ZNF195 PRKAB2 SCYL1 METTL6 FAM107B ELMO2 FBRSL1 SLC38A9 SAMD10 ARHGEF3 COMMD4 RPL32 SDCCAG8 CLN6 TRERF1 ZNF227 ATAT1 BAZ2A LMO7 DENND2B STX3 CYRIB MRPL55 CCAR1 DNMBP ZNF680 EMP3 SKP2 PKD1 MECR ARHGEF7 UBE2J2 CDC14B RAD51D SSBP2 ZBED3 INIP BOD1 UIMC1 RPL10A NRP1 MAP3K6 ESYT3 NALCN GUK1 NVL NQO2 PPHLN1 MTBP TTC9C RNASET2 DRC12 CYLD DDB2 SS18L1 DHDH RWDD4 SH3YL1 VPS41 SNAPC5 SUGT1 KRABD5 TSLIG1 TPK1 ZNG1A TMEM164 NF1 SLC66A2 CBR4 WSB1 C8orf44-SGK3 SYNE2 EHBP1 SSX2IP STARD4 FBLN1 ATXN3 PI4KB ZNF207 HNF4G IP6K2 NRF1 TNS1 TCAIM ATG2B BRD8 MLX NDUFV1 EDEM1 RTF2 LRIF1 MIMS1 RABGEF1 ZNF655 TMEM230 SLTM ZNF384 HDAC7 TLE2 ZNF691 PLXNB2 WDR90 TPM2 SLC35A3 STAC FLVCR1 SAMD4A MPC1 PHKA2 MBNL1 DNAJB4 TXNRD1 ZSWIM5 PC SNRPA1 SIM2 HAUS2 TOP3B HIRIP3 SELENOO NPAS1 PRKCZ SLC6A9 OSBPL6 PACRGL GOLIM4 NAV2 ZNF300 DEDD2 VIPAS39 FOLR1 TFDP1 EEF1D GABRE ZNF619 DTX2 MTMR12 FAM168A ANKRD11 AGAP1 FASTKD3 FCHSD1 ARFGEF2 ZNF33B ETNK1 TEP1 CEP72 SAMD12 SAE1 USO1 AFMID JKAMP CENPK HIRA GMPR2 CD151 NXPE3 TMEM139 XYLB AHI1 HNRNPC PIEZO1 CCDC14 RBCK1 PHF11 RBMS2 ME3 C6orf89 CREM CHMP7 CCDC138 FBXW8 MAEA PFKFB4 GTPBP1 RBM4 FAM193B SOCS4 TPRA1 KAT6B HORMAD1 RWDD2A FHL2 PTGES3L DENND1B FBXL20 NUDT1 SYNRG SLC12A4 CCNY LMAN2L PEX5 COXFA4 ABHD11 DMTF1 ST6GALNAC6 ZNF189 ZNF34 CTIF TTC23 TEAD2 ZNF317 OBSCN ELOC ZSWIM1 E2F1 STX2 NKIRAS2 CHFR LRCH3 TMEM135 POLB SRSF10 CTNS WNT10B PASD1 PPOX ZNF431 PRKDC RBM4B GOLGB1 ZNF410 CRELD1 SAFB2 PABIR2 CDCA7 MIB2 STX18 NPR1 SUPT4H1 PIGK GDPD5 PAQR5 TMCO6 POLL TIPIN CPAP BCL2L13 RBX1 NUMA1 LUC7L2 TUBGCP6 SACS SELENBP1 AKAP13 CDK16 CCNL1 RHBDF1 TIA1 LPIN1 SLC29A2 BAG4 LYRM1 ZNF630 SPINK5 HDLBP WASHC5 USP30 ARPC4 FGD4 USH1C PRKAR1A SH3BP1 ZNF140 TRAK1 EOLA1 HM13 REV1 TEAD4 CPLANE2 USP25 YAF2 ANKRD13C ZNF10 MSH5 MAPK9 ALDH1A3 ASPH MSL3 MRTFA TAF6L OGT SLC26A11 AHRR BAHCC1 TNRC6A TUBD1 ADAM15 L3MBTL3 WASHC2A MATCAP1 ZFYVE16 SETD5 TMEM234 DOCK5 ERMAP PIGF TMEM51 PREPL TAF1D ZCCHC9 WIZ ZSCAN29 EP400 EIF4G3 RERE KHK PPIL3 MAST2 NAGLU IFT172 EXO5 CALCOCO1 EDRF1 CHD1L ZNF467 TAOK2 EPB41L1 PARL MLXIPL LIG1 RASSF7 GOLGA4 KLC1 VTI1B UPF3A CEP135 CPNE1 SELENOF DESI1 RPS24 GABBR1 UBP1 GGA3 PLD1 WDR73 COMTD1 C5orf34 STXBP5 TLCD4-RWDD3 USP15 LUZP1 GLCCI1 TOR1AIP2 STK40 MRPL22 TTLL5 GEMIN7 ZZZ3 PRSS23 RHOC IRAK4 ACYP1 ENOX1 NSUN3 RALGPS2 NIN ALKBH8 GLI4 SAMD4B FAM76A SH2D6 RAD23A FGF12 KLHL24 ZNF12 TPRKB SNX13 SREBF1 AK2 ATG9A ZNF692 GIN1 RPL30 FUT8 C3orf18 GARRE1 IMMP1L ARHGAP39 HINFP FANCB GAS2L3 GIGYF2 USF2 MAP3K7CL UBE2D4 ANKRD28 MICAL1 MFSD11 TMEM62 SUSD1 HGSNAT U2SURP NT5M SLC25A23 SDR39U1 MAN2C1 TMEM45A KIAA0586 PSMD6 PNKD TMEM143 NAV1 STAT5A CPSF7 CHUK SIPA1L3 KLHL22 LARP1B NEIL2 SRSF3 HEATR5A IFT38 HP1BP3 AKR1A1 SORBS3 UBXN11 TM2D3 SPIN3 CEP290 SFXN5 C2orf76 TP53I3 ZNF121 MBD6 FKTN GALNS RNF167 ITGB3BP ST7L PFDN5 DPH5 HEMK2 BMP1 RPL27A EIF4A2 TRAPPC10 MICALL2 EI24 CCDC180 ANKRD29 MPHOSPH9 KBTBD2 ARAP3 TECPR1 AHNAK ESYT2 CEP126 TPM1 TMEM177 ZNF783 MYO1B SPINK13 DGKA GLYR1 SRRM1 ARHGEF33 PLA2G4B RAB40C MYH14 SIRAL2 ACER3 LDAH ARHGAP12 MTMR6 SIK3 GAK PLCH2 RNASEK STARD8 POLG AP4E1 PPP6R3 RIN2 UVSSA ADAMTSL4 TBC1D23 PPFIBP1 IL15RA FAAH2 MACROH2A1 ZNF706 SLX4IP NIPA2 APLP1 PNRC1 FLYWCH2 CIP2A NAA35 MRPS11 SLC22A15 DDX55 DZIP1L DSCC1 B4GALNT4 PDSS2 ZFP62 ZNF551 DCUN1D5 KCTD17 PISD EXD2 OCRL FANCE TMEM161B PUM2 DCAF17 EXOC6B TRIM11 NUP58 ZBTB8A PHF20L1 FPGS ADGRE5 COBL BMAL1 MON1A UBN1 ANKRD16 ZMYND8 NOD1 PPIP5K2 ABCC2 NUBP2 KIF3A ELMOD3 ALKBH6 RBM23 PKD1L2 RBM3 QRICH1 NR4A2 VPS28 ZNF114 KANK1 NEK1 PARPBP ERFE SEC11A BIN3 DDX42 PUSL1 MATR3 SRR NCOA5 TRAK2 IFNAR2 FAM114A1 PTPN18 ACOX1 ENKD1 SSBP3 BIN1 ORMDL1 PHF21A VPS26B TVP23C-CDRT4 ACVR1 HSPA14 NR1H3 EIF3M MUC16 ZNF354A FLII INTS14 WDR20 SEC31A RPAP2 VARS2 METAP1D PVR SUGP2 THRAP3 TASP1 CARS2 INTS11 CEP120 KAT7 SH3BGRL2 DOCK9 IDI1 GLT8D1 CDC42BPG PPP1R26 DCTD PMS1 CDC42BPA PCNP ELK1 SLC35D2 ULK3 SLC37A4 NBPF15 FAM117B CAPN15 UBE3A AGTPBP1 LRP12 OGFOD2 TMUB2 ZNF138 FAHD2A NUP62 TCTN1 UTRN ABL2 AUH ZNF618 EHBP1L1 TPST1 EBPL TMEM201 SLC25A19 RWDD3 LETMD1 RBM6 NKAPD1 ZNF430 ZNF44 RACGAP1 MYL5 ZNF33A DENND1A ORAI2 NADSYN1 RBIS SAT1 PMS2 HNRNPH1 MECP2 TMEM107 GALK2 PIP5K1C BFAR MRTFB HINT1 FAM227B TTC7A ZRANB3 CCDC66 VEZT ZBTB41 FIRRM EME1 PDE8A DDX19B CTSB ADA MPV17L BCLAF1 BAIAP2L2 ZNF684 PDS5B PIN4 AKAP9 ABHD3 ATXN1 PKDCC ZNF248 ANKRD9 ZFX PXDN DGUOK CAMKK2 TRMT61B DPCD WTIP SWT1 CLK1 SGPL1 LIN37 NCOR2 AP3S2 VPS29 CRTC1 MAPK12 SCARB1 PEX3 TMTC4 PDPK1 HIVEP1 DNAJC21 MIGA2 UHRF2 DCST2 ARSK INO80 RANBP17 NMRK1 ALKBH3 PPP6R2 EZH2 G2E3 MADD POGLUT1 RBPMS LTBP1 SRP9 SELENOI MYRF RAB17 PLEKHH1 TULP3 C2CD3 OSBP2 MELTF APBA3 TRPC1 CDA MED24 ABCB8 HECTD1 RAPGEF2 TESK1 MAD1L1 BOLA3 NDUFS8 PPP4R1 YDJC CHDH TCEA2 RCE1 APTX SVIL SYT7 CAMTA1 SMIM29 DIS3 RTN4 MRAS DELE1 SLC9D1

Column: 41467_2022_29400_MOESM5_ESM.xlsx-MXE-GeneID; 41467_2022_29400_MOESM5_ESM.xlsx-MXE-geneSymbol
Caption: | ≥ 10%, false discovery rate (FDR) < 0.05, and splice junction read coverage ≥**2**  Supplementary Data 2
Genes (710): RTN3 SPIN1 TVP23C URGCP STX16 SSBP2 ZNF644 RAD54B TOR1AIP2 PLEKHN1 TRMT44 SETDB2-PHF11 NAP1L4 SUPT20H COP1 TMBIM6 DLG3 TOPBP1 PHYKPL LDAH ZNF107 YBX3 NEURL4 GALK2 SLC35E3 TMCC1 SMIM14 DENND5B OSBP2 RPL3 NMRK1 ATP13A1 PIGF RANGAP1 MAPK12 RNF170 DESI2 DVL1 VPS36 PIGQ SDR39U1 PLSCR3 CDK4 CEP72 PAFAH2 GK5 TPCN1 NCK1 BTRC ZDHHC14 RCC1 KLHL2 MIMS1 MCM3 BUD23 PPP6R3 ARMCX5-GPRASP2 KRTCAP2 ZFP1 KLHL13 TBL1X PAQR5 DZIP1 CDCA3 RUFY3 ZNF185 TCEA3 PDE10A POFUT3 SRBD1 ZYG11A BANP CELF5 TMEM234 STEAP3 TESK1 GOSR2 ZNF197 SPINK13 FAM135A SYT12 RPL13A NBPF8 ATXN2L DPH5 ZNF320 ENTPD6 PTDSS2 DDX51 THADA CTNS SPAG9 MROH6 BOLA2-SMG1P6 MARK2 LRP5 QTMAN LPP CELF1 ANKH PRRG1 NUDT13 CDK10 TYRO3 RFC2 RCOR3 QSER1 MISP SRP9 PSORS1C1 SLC9D1 ARSL CYB5R4 ZNF331 HINT1 HNRNPC XPNPEP1 FBXL4 CSGALNACT1 RFC5 POC1B UBE2C NUBP2 TAF1D ERMARD ANKRD11 FBRSL1 RGS3 RANBP3 TRA2A KIFC3 CSNK2A1 STIL FAM120B MACROD1 TRAK1 ALDH1A3 DRAM2 ATF7-NPFF WNT10B FUBP1 PDLIM2 MATR3 HDAC7 KRIT1 CACNA2D3 GDA TAF6 SAP30BP ZNF160 TMEM164 UIMC1 CHTOP MTMR2 AKNA PKM TESK2 WDSUB1 STX2 YBX2 NUMB POMT1 TSLIG1 CDC42EP1 PIKFYVE ADCY6 WDR45 ARRB2 NLRC5 PIP5KL1 ERGIC1 MRPL48 PBXIP1 PIMREG POLR3E TPD52L2 CHD6 PDZD7 CUX1 MPV17L OGFOD3 SERGEF IRAK1 CCP110 RPS6KC1 GANAB ITGB1BP1 COX7A2 IL20RB NDUFV2 ZC3H14 CAPRIN2 EMG1 NEIL2 ABCB10 INIP PVR TCAIM PDCD4 COLGALT1 GRB14 ZBTB48 HACE1 PGAP2 ATE1 C9orf85 FAM53B SH3KBP1 BBS1 TUBD1 ACOX1 RPS3 ANXA2 SLU7 TANC1 CTBP2 PRSS21 ZNF83 RPL21 PPIA CYP20A1 SGMS1 SUN1 ABCD4 EHBP1L1 RXYLT1 WARS1 NEK4 ABCB8 BORCS8-MEF2B ITGB3BP MELK PDE4D NAA25 CD55 MIOS PHF21A NDUFS2 CEP70 EEF1D PMS1 NBDY MPP3 ATG7 IFT81 TSLIG3C IDE ANKMY1 TACC2 ACER3 POGLUT1 PMM1 SLC35A3 CCDC14 RAD51D RPL31 SMARCAD1 ORC3 BCL7B CAMKK1 SMIM7 ASPH SRPK2 NSRP1 RFX2 PPM1M RBBP8 LETMD1 FBXO4 GOLPH3L CDC14B MPP2 RUNX1 EIF4G3 RBM23 TRABD2A ANKRD12 ZSWIM5 BTBD3 PAIP1 BRD9 ABHD11 DNM1 UROS RAB34 SLC16A6 RPS24 TARBP2 GLMN MPC1 SCARA5 DEMA1 SLC41A3 AFG1L CLIP1 TPM2 EEIG1 PUS7L CARHSP1 LUZP2 FER TIA1 INF2 RABL6 UBA5 ROCK1 RER1 SETX MAPK8 TMEM141 ADK GREB1L MTDH DNAJC21 SAXO6 WDR90 CPNE7 ST3GAL4 GAS2L3 HECTD3 SYNRG ALCAM PRKAB2 RAB40B RNF121 CYRIB PHF1 RBMS2 CIAO3 ANKRD10 KIF23 ZSCAN32 TBC1D5 MAP7 PNKD INPP5K PIGK COA1 HSF2BP LIN37 TRIM5 MIB2 ACP1 TMEM263 SLC27A1 FIRRM FOXJ3 BPTF CTDP1 AURKA SMARCC1 PIGA TWF1 RHOC DNER SUGP2 TTL KXD1 ZNF875 TXNRD1 GPBP1L1 RNF13 TMEM126B ACAD10 PRR13 ZNF266 TPRA1 METTL26 RBX1 HGSNAT RWDD3 NNT PHLDB1 NACC2 CENPI SLC38A9 EZH2 TMEM62 DRC8 WDR20 SLC26A6 PLPP5 LYRM1 DISP1 BMP1 VPS41 AKR1A1 TMC7 LARP1B SLC35D2 NBEAL2 ZBTB44 RWDD1 RABGEF1 PRMT7 DNAJC22 PSME3IP1 ADIPOR2 UEVLD SLC66A1 AHRR GABPA PRKAR1A UBE2G2 UPF3A PI4KB RSKR C5 SLC35D4 BIN1 TARS2 RAP2C CIB1 TINAGL1 RRM2 RARS2 MORF4L2 CLSTN1 ZCCHC10 NSD2 CEP290 RBM14-RBM4 SAC3D1 NEDD4 HSF1 NR2C2 RUFY1 PABIR2 PPARD MAP4K4 CCDC25 BORCS8 UQCR11 RAB28 PARPBP DDX55 ACAD8 CLK1 TBC1D8B GFM1 BRSK2 SUMF2 KDELR2 SSBP3 TMEM18 PRKD3 ATXN3 TMEM134 KTN1 PACC1 EPB41L1 CCDC90B GAPVD1 NUP153 RILPL1 TMX2 PASD1 PKD1 NIPA2 CYB561D1 HDAC11 POLI EXOG RPS6KB1 MIF4GD MCRIP2 FANCE XRRA1 MYL6 YWHAE CCDC24 PPP1R2 TLCD4-RWDD3 C2CD3 GLI2 TEAD1 PDE9A HMGN1 ASCC2 LBHD1 NDUFS6 ZMYND11 PWWP3A DLST RANBP10 EIF4A2 TRAIP SNRPA1 SEPTIN2 DLG1 NAPB ZNF706 SLC71A1 VCF1 USP37 SMAP1 DYNLT2B SELENOI BTN3A2 ENOSF1 MBOAT2 ATP1B3 UBE3A ASS1 PTER ARIH2 EHMT1 BDH1 PCCA SLC20A2 ARHGEF7 DARS2 ZNF544 B4GALT5 TXNRD2 RHBDD2 CHAF1A SCP2 PHTF1 PTK2 ASXL1 GRB10 GTF2H3 ZNF148 RNF39 KLC1 ARHGAP26 NOP56 KCTD20 SRSF7 HROB STK40 WRAP73 P4HA2 ATRX CDC5L MAP3K7CL IFT88 OGT AXIN1 ITSN2 AACS PLEKHG1 PXN NAP1L1 NR4A1 SCMH1 INTS14 NT5C3A ZBTB7B ITGB1 TMUB2 CREM CANT1 MYO19 FAM219B TUBGCP3 DGKE TSEN15 PCNX2 RIC1 DNHD1 MICOS10 EPG5 TMEM131 SLC47A1 RPL11 ZFP62 CDK20 NUP35 ACYP1 PLXNB2 ELOF1 SPIRE2 RAPGEF6 NDUFS4 MRI1 IDNK AFMID QTGAL SLCO3A1 IRF3 RNF185 ZDHHC3 SGPL1 FADS1 TRMT2B GNB2 CEP95 GALNT13 NXNL2 SLC35B3 SLC25A29 SFXN5 ZNF559-ZNF177 TFDP1 CACNB2 ADNP HDAC10 TMC5 METTL21A CYP3A5 STX3 RACK1 COMMD6 BAZ1A ZCCHC14 ITPR1 NEDD8 JMJD1C GBA1 MTERF4 OXNAD1 ALKBH6 DIABLO PPP1R12B FNBP1 DHDDS AP2B1 AGFG1 ELOC NQO2 C1orf50 GULP1 ZYX RNF14 PCBP2 PC PFKL BAZ2B ZNF428 PPOX MPHOSPH9 NDC1 CCDC138 ADAM15 PLSCR1 HOMEZ MST1R RPN1 CFDP1 FANCI ACTR3B ENDOV TMCO4 ST7L SLC25A39 MCF2L SFI1 IP6K2 ANP32E TMEM177 EPS15L1 PHF3 INPP5B EML2 FHL2 DTWD1 SLC9A5 ATG10 MACROH2A1 VCPKMT PHF20 STAC APBB2 PLXNB1 UTP14A OFD1 ZNF341 GANC ATP5PF RBL1 SH2D6 PPP1R12A NEK6 TCF25 RAD50 TCF3 ZNHIT1 PPIL2 CEP57L1 NUP98 RBM5 CALCOCO2 GDPD5 ZNF146 C4BPB B3GALNT2 CAMLG CCNL2 TMEM135 RBM4 MSLN FAM149B1 PORCN CRLS1 EXOC7 USP25 TSPAN4 JMJD8 PPHLN1 AGTPBP1 OCIAD2 FAHD2A TM2D1 ALG13 WDR44 ZCCHC8 SPAG1 RALGPS1

Column: 41467_2022_29400_MOESM5_ESM.xlsx-A5SS-GeneID; 41467_2022_29400_MOESM5_ESM.xlsx-A5SS-geneSymbol
Caption: | ≥ 10%, false discovery rate (FDR) < 0.05, and splice junction read coverage ≥**2**  Supplementary Data 2
Genes (595): SLC43A3 MRTFB PCF11 FAM185A UNKL HNRNPH2 FAM91A1 PDLIM2 FGFR4 ATXN2L SLC29A2 OGFOD3 GDA KANSL3 PSME3IP1 SETDB2-PHF11 YBX3 CLASRP PITPNM2 TRMT2B RASSF2 C1orf159 CTNND1 THTPA SKIL EP400 TMCO6 BCL2L11 RNF167 NME4 ARHGEF16 FAM234A RNF224 ZNF140 NDUFAF6 TNFAIP2 SGO2 MTARC1 ENDOV SELENBP1 GSTM1 CNTRL NOD1 METAP1D AAR2 RAP1B RBM12B ADAMTS10 PPP4R3B NT5C2 NUDCD2 PKD1 AAAS PLEKHN1 PTCH1 TMEM256 CCNL1 DCAF5 CEP131 PRPF39 GNB1L IDUA TMBIM6 ACAD10 PRP4K CALCOCO1 COA1 PPIE AUTS2 ZDHHC11 PCNX4 KMT2A PLPP2 RAP1A MZF1 TYSND1 BPHL KLHL36 NDUFV1 SAFB2 LSM1 GLI4 MEGF6 HUWE1 CELF1 KIF26A PYCR1 TPRA1 PYROXD1 ARRB2 SRM FIGNL1 DPP7 ARHGAP10 ATG16L1 PARP10 STMN3 UBN1 TCEA2 CTSL RMI1 MMP24-AS1-EDEM2 LZTS2 MTRR SCRN2 BOD1 CPNE1 STK32C TFAM ARID2 HIF1AN ZNF45 SUN1 ZNF266 NME6 NOL3 ARPC3 EHMT1 NOXA1 CASP8 KREMEN1 WDR45 PLEKHG2 TGIF2 RGP1 TMBIM4 RBM34 PRORP ABHD11 WDR90 TTC19 BCL2L1 CMC2 WDR89 MDC1 MACROH2A1 PPOX OXLD1 KMT2E BKGD PRR19 SLC67A1 HAX1 PREB HMG20B CHD8 S100A16 FAM120AOS UBL7 TOP3B SAMD8 CUL7 CLCC1 HIRA U2AF1L4 RO60 SNAPC5 SLC4A11 LRRK1 NTMT1 SSBP1 KIAA0586 TMX2 BPNT1 CACNA1D PIMREG STK36 MRI1 GAPVD1 NPHP4 EIF4A2 FASTKD4 NUP62 CAMK1D FAM219B ZSCAN2 TEP1 AKAP8 GTF2H2C DIP2A UQCRC1 ZSCAN12 RCC1 NAA60 HAGHL RPS6KB2 MUC1 DPAGT1 CRYBG2 TMC6 CCDC14 DOCK6 GOLGA8B CCDC159 SIN3B NNT TROAP CENPK WASHC1 SLC50A1 TASP1 APEX1 TGOLN2 GRB7 PIGV CCNL2 ZBTB41 TIMCC SQSTM1 VARS2 RBCK1 MCRIP2 DNAJB4 MINDY2 TRIM5 TOM1 ILKAP MDP1 NCOR2 FER SPPL2B STAMBP ARHGEF40 CFAP119 ANKLE2 MFSD11 CDK4 DAB2IP ATG12 MYO1A GUK1 PTK2B MACROD1 EVPL NDST1 COPS7A ZBTB48 NAA35 PUSL1 MSLN GREB1L SLC30A3 INTS14 PRKAB2 EEF1D TRIM29 GFM1 RPL24 PLPP5 FHL2 FRMD6 TMEM150A KATNAL2 PPP1R35 MYBBP1A SLC25A35 ULBP1 NUDT22 LAMTOR4 CEP170 JADE1 CTDSP2 LYSMD1 TMEM205 DYNLT2B DET1 ELOC TRMT11 P3H3 DOP1A NRSN2 RPLP2 JMJD8 PLSCR3 TMEM134 ZDHHC8 RASSF7 RANGRF DALRD3 BCS1L ENO3 HYI TEDC1 GPI EIF6 SAMD11 NAPRT SHPRH SF1 CTPS2 FBXO30 PIGQ NCBP2 ARL6 TWF1 RPL17 ZNF101 NACA ASIC3 KRIT1 TMEM230 HMGA1 YDJC UBTF FAM149B1 MIOS MCRS1 ZSWIM4 ACIN1 SETDB1 ZC3H6 MAPK12 SPATA2L PACRGL NUDT9 CAMKK1 FOXRED2 SAMD12 DDX46 STUB1 AP5M1 PRELID3A NDUFAF7 ACTR3B BAX VMAC MCEE CELF2 NLN ZYG11A CASP8AP2 MAMDC4 STAT6 CHRNA5 POLG COL7A1 UBE3A IFT140 DGKA TM9SF1 YIPF2 ZC3H7A KLF7 NDUFA6 SLC36A4 SIKE1 LPIN3 ZNF785 PLEK2 FAM114A2 HOOK2 CHAF1B RPL21 HARS2 CDKN2AIP DCAKD NSMF OCIAD1 TCF7L2 CFL2 NEDD8-MDP1 EPS8L2 LAMA5 EVA1C RPS6KB1 RAB34 THUMPD3 ZNF653 GTF2H4 GORAB MRNIP SNRPE EPB41L2 MRM2 ZFP62 UBE2J2 GPATCH3 RHEBL1 CDKL5 BOD1L1 ZBTB25 RABGGTA TRIM13 SEC61G SLC66A1 INPPL1 LMNTD2 DPF1 ADARB1 PIEZO1 KDM4A ATAD2B ATP5PF SHARPIN SELENOO BZW2 TANGO2 ZNF146 AURKB SEMA3B PLXNB1 HAUS4 GALNT12 PRKDC NCOA5 NDUFB4 RPL10 SMC2 CDC45 ACTL6A ALKBH4 TMEM141 APTX ZNF891 CCDC191 HEY1 L3HYPDH ULK3 MLLT10 C4BPB PCBP2 TMCO4 ASAP3 SIGIRR TIA1 ZXDC CARHSP1 PGS1 NUDT16L1 AGRN PPARA PWWP2B FDPS FBXL20 TMEM94 MAP3K9 BACC1 DAG1 NKAPD1 AURKA SMURF2 KLHL24 ATM MOV10 UNC13D DSE GMPPA ASIC1 KLHL35 RBBP8 TMEM208 TECPR1 COPS5 NBPF1 C1orf35 GEMIN5 SCRIB FANCD2 PLD2 HINT3 LCN12 CENPI ABHD18 NCK1 MIGA1 INPP5A SLC11A2 POMT1 SYNE2 ATF7 CTU2 HMGN3 CDCA3 CCDC120 POLR1G ANAPC16 FKBP15 TPCN1 DHX30 ZWILCH CDC16 ZFYVE19 FBXL2 RAB3IP ARFGAP1 RAB24 RPL10A CUEDC1 COA8 ETV4 RNF31 ALG9 PSMC3IP RBM28 BARD1 C1orf53 ADAR KBTBD3 MSH5 VRK2 UBXN6 SKA2 ATAD3B SLC35B3 CCDC24 DVL1 TSLIG1 FLII RAVER2 CTC1 COPB1 GCC2 HSD17B10 CCDC90B NR1H3 RER1 FADS2 INTS2 MRPL18 MGA PRKD2 C5orf22 PRC1 ZNF551 MADD CCDC66 SEPTIN2 KRABD4 NAA80 SZT2 DBI TERT ECT2 ZGPAT RFC5 HMGCR MRPL43 PRKAR1A USP54 WWOX AP1G2 TBX1 ERCC6L2 RPGR FANCL AMZ2 PSMA1 PKMYT1 ANKRD13D QARS1 UCHL5 KRABD5 SPIN3 CCDC169 SIGMAR1 IRF9 TMEM120A EFCAB11 CEP295 NDC1 PWWP3A TSN WHAMM GART TTC5 SCARB1 NKIRAS1 NHLRC3 NSUN4 MRPS28 TRMT10B UBE2C MAPK15 JMJD4 DDB2 PLXNB2 CSAD SAT1 PTGES3L KLC1 PLA2G4A CDCA7 FLAD1 XRN1 SLC8B1 CSGALNACT1 HINT1 ACTA2 KLHDC4 TYMP RAD23A IPO11 TCP11L1 PPP1R11 NEIL2

Column: 41467_2022_29400_MOESM5_ESM.xlsx-A3SS-GeneID; 41467_2022_29400_MOESM5_ESM.xlsx-A3SS-geneSymbol
Caption: | ≥ 10%, false discovery rate (FDR) < 0.05, and splice junction read coverage ≥**2**  Supplementary Data 2
Genes (537): NPL MLX METTL21A SWI5 DZIP3 PCBP2 ANKRD16 TCEAL4 RALGAPB SLC11A2 ZNF251 MRPL55 SECISBP2 LRRC56 RSRC2 RUBCN ZCCHC8 DPH5 EPG5 COX18 TMEM218 PPP6R1 SLC9A8 ARHGEF40 EPOR PCNP MST1R TMEM214 WDR90 NKD2 COL4A3 ULK3 B4GALT7 ABCC5 ACOT8 AGRN CPLANE2 PCBP4 U2AF1L4 DRC12 CFAP119 SLC12A4 CARD14 NECTIN4 SLC75A1 CARS1 ERMARD EI24 PAM16 CLCN7 THUMPD3 TTC23 THADA ADAM15 SUGP2 DNAJA4 CACNA1H LMBR1L ENTPD8 OCEL1 CARD19 NDUFV1 HMGN3 COMMD4 MRPS11 PARK7 ARFIP2 EXO1 LIN37 TUBGCP5 HNRNPK AKAP10 ARFGAP1 KIAA1328 CBARP WNK1 MSH5 ELP1 HP1BP3 PEX13 IRF3 POLD2 FHIP2B MINK1 CEP192 NDUFAF6 TRIM13 MIF4GD SELENBP1 OSBPL7 YEATS2 RBPMS2 STRIP2 LAMA5 TSC22D4 MCUR1 PIEZO2 TMCO6 GFUS FUBP3 MCF2L MIER3 SEC22C SNRNP25 CLNS1A WDHD1 TANK ACAT1 AP4E1 CAPRIN2 ZNF738 MLLT10 RNF44 GABPB2 HDAC10 BICRA PRKCSH PKMYT1 ISG20L2 PLXNB1 KYAT1 NVL ABCC2 PSMC3 MRI1 FAM76B DDX23 ARPC1B PRAME ANKRD9 HEATR5A ECI2 MPND STXBP2 DENND6B C2CD2L WDSUB1 JPH1 PIK3R2 PIP5K1A WDR62 PNPT1 LPIN3 GIT1 FANCE MFSD12 DHX34 MUC1 SKIC2 TMEM184A SERBP1 HSPB1 MSLN KCNH3 RIC8A PRTN3 STARD8 TMEM52 ENO3 JUP TPM1 IL32 PLCD3 SDAD1 CSTPP1 TCN2 PSME3IP1 EDRF1 KCTD3 PNKP SHARPIN TBC1D17 ZNF320 ADGRB2 FPGS ZNF512 CNN2 ZZEF1 WDR45 MZF1 TRIM31 ABCF1 MPPE1 TATDN3 C4BPB RCE1 DAXX TRMU TRAPPC6A PHF1 CPLANE1 GPR156 SF1 LETMD1 COMTD1 EPHA2 DNASE1L2 GIGYF1 MRC2 ENO2 ANKRD10 NR2C1 SLC25A36 SETMAR PPP1R35 MLH3 PARP6 BAZ2A CASP9 MINDY1 ZDHHC16 MRPL45 ANKS1A TIAL1 MFN2 ZNF426 ZNF431 PAM ZDHHC17 APTX ACAD10 AZIN1 ZNF862 GANAB PPP6R3 MTMR11 SMG1 RNF181 NRF1 TSC2 NKIRAS1 ZGPAT KHDC4 BST2 TMX2 RHBDL1 GPS2 SEC16A RPS2 STAC COG2 TMEM131L RNF111 ZNF2 LOXL2 ZNF316 ARHGAP33 ACLY SLC26A6 PFDN5 COPS6 CHEK2 ZNF300 NPHP4 ZNF544 GALK2 MPV17 EEF1B2 SMAP1 STARD3 DDX5 GMEB1 SH3GLB2 AAAS SLC25A27 SLC15A4 ARHGEF33 SLC35H1 MMS22L COL7A1 EME1 ZNF692 FLII CAMSAP2 SIRT2 SUMF2 TASOR AGTRAP ZNF266 LINS1 GSTT2 TRAPPC8 PITPNM1 KIFC3 MAP3K5 SLC27A3 ARFGEF2 ALPK1 CUL7 ZNF527 ZSCAN32 LRBA FIGNL1 ABHD11 DECR1 STXBP4 TMEM128 RBFOX2 ZNF181 SORBS3 SPRYD3 SENP6 C10orf88 WSB1 APBB1 CRTC2 SLC29A2 USP37 RAD50 NSMF TRAF4 TRMT11 SYNE2 HAGHL YY1AP1 AMZ2 PIAS2 ZC3H11A TSTD2 BOLA2-SMG1P6 LTBR RHPN1 CDCA3 TMEM134 TESK1 DMTF1 RMDN1 DNHD1 KMT5A SERAC1 MEGF6 PREB ANKHD1-EIF4EBP3 MAP3K10 CEP135 MFSD11 ALKBH1 PTDSS2 HMG20B NAT9 BRD7 TMEM234 ZDHHC23 ARPC5L TRIM52 ARHGAP23 FDXR NADSYN1 PPRC1 SAMD10 CDK18 GABPA EVL NME4 SPACA6 ZBTB7B APBB3 LCN12 TBKBP1 FADS3 FAM234B CABIN1 ATG2B ITPK1 ZMYM1 CELF1 PRR13 PPIL2 BCL2L1 MYEOV TRMT2A ARHGEF10L NFATC3 SPINK13 BRD1 TNK2 LRRK1 RICTOR COPS2 ZYG11A VDR UBA1 PRKAB2 OAS1 ARHGAP27 PICK1 HOOK2 ATP5MG RFC2 DOCK5 CKLF SNRPB PITPNM2 DDAH2 ITCH SARS1 RNF216 EXOC3L4 SAR1A ZNF384 NDUFB5 CHD3 LRRC75B TLE4 GRK2 SUN1 PPT2 ARHGEF39 MAPK8 DOCK9 ZNF302 PRRT1 TNFRSF21 ZNF263 ARHGAP11A TNPO2 POLQ CLCN6 HYAL3 RAD23A STAT3 TRAPPC14 STK32C TRPT1 BRD9 ASCC3 YPEL3 TRIM41 P2RX4 PSRC1 CUTA DEPDC5 GAK HHEX SGSM1 HAP1 VWA7 TNFAIP3 KRTCAP2 APEH ZC3H13 OSGEPL1 KRT8 CCDC24 PORCN CPNE7 TSPAN15 LARP1 COL5A3 RBM7 PLPP5 SETDB1 SSH3 ADAMTSL4 GMNN CCDC102A TAOK2 GSTP1 CHRD TRMT61B RPS15 OGG1 NHLRC3 VARS2 OPA1 TRMT10A VPS28 GSTT1 PLEKHG4 PARP16 SLC43A3 SEMA3B SARM1 BACC1 SLCO4A1 ZNF875 SPEG PIP4P2 GLB1L2 FAM133B CENPA TMEM141 HM13 CHKB CAB39L ZNF180 NAGLU MYLIP URI1 WDFY3 PPOX ARHGAP19 ASS1 UQCRC1 ZFP30 ARHGAP32 FLAD1 MRPS30 RNMT MYH10 TMEM131 HNRNPH1 COG3 ATP11A FOXL2NB PMS2 CENPK MED25 SAPCD2 TMEM205 RAB34 GLI2 OFD1 CYFIP2 GSN SLC7A6OS RBM12 USP24 PDE2A DGKZ TBC1D30 BPTF MPI GORASP1 FBF1 DVL2 TAF1D POLE2 ZNF185 WWOX UROS BLTP2 PRP4K CCDC15 RBM33 RNF182 INPPL1
